Paper: PMC4099020
Source: Rummagene, which extracts columns of genes from supplementary tables. Genes are given as human symbols even where the study used another organism, and not in the table's order.

Column: 2049-1891-5-35.nxml--Genes_1
Caption: IMF% in sheep LM across the full set of 20 samples was calculated (Table **1**)  Rankings of genes in various datasets and average rankingSheep correlation 3CIDEA 2ACSM1ADIPOQFABP4PLIN1TUSC5LPLMAL2PPARGDGAT2AGPAT2G0S2FASNTHRSPELOVL6TKTCIDECCYB5ABHMT2RBP4ACSS2ARSKSCDACACAACLYPLS1TFCPT2PCK1PTPLBADIGPCK2INTS9PDE3BACER3APOA1ARSIIDH1APOEGSTA1SULT1A1ANPEPHSD17B12CLUBDH1ACSS3ME1S100GINSIG1G6PDGPAMFBP1QPRTALADCEBPA
Genes (54): AGPAT2, ACSS2, PLS1, INSIG1, BDH1, ARSI, TF, PCK1, ACSS3, IDH1, CPT2, S100G, TKT, PPARG, LPL, DGAT2, FASN, CLU, HSD17B12, PCK2, ADIPOQ, CEBPA, SCD, HACD2, ADIG, ACSM1, ELOVL6, RBP4, ALAD, G0S2, ACACA, PLIN1, THRSP, CYB5A, APOE, GSTA1, CIDEC, QPRT, FABP4, APOA1, MAL2, ARSK, GPAM, FBP1, BHMT2, ME1, ANPEP, PDE3B, ACER3, ACLY, SULT1A1, G6PD, TRARG1, INTS9

Column: 2049-1891-5-35-S1.xlsx-Genes_with_positive_coordinates-Genes
Caption: IMF% in sheep LM across the full set of 20 samples was calculated (Table **1**)  Additional file 1: Table S1Clustering parameters, correlation/DE coefficients and rankings of genes for use in cluster analysis  Click here for file
Genes (637): GRB10, SPR, LDHD, PDE1A, PCK2, SYNE3, PRDX5, ECH1, HAPLN4, CLCN3, DCLK3, NEK1, EMID1, SOST, SLC16A2, DNAJC10, LTF, CENPO, AURKC, PCDH10, SLU7, GSTA1, GRTP1, DNAJC12, EFHC1, CAPN12, MAGI2, NDUFS1, NDOR1, DENND4A, ZFP30, FBXL4, ZFAND1, SKA2, KCTD3, ZNF525, HCAR1, CES3, CETN2, SLC36A3, RPS21, RGS22, CNTROB, NKD1, LANCL2, IARS2, MYLK3, SERPINA5, TRMT10A, CHRNB3, ARMC12, ANKH, LRRC30, PHKG1, PTPRZ1, BBS9, LRRC73, NAA11, RAD23A, FABP4, ARSI, PLS1, AARS2, FEM1B, CLOCK, CHAF1A, SCG5, KRT31, RBM28, EMCN, SSR1, AGXT, TALDO1, GAD1, RAD51B, SESN3, HIVEP3, ALDH7A1, LDHB, NR4A1, SCN4B, ZNF750, KIF22, MFSD12, SLC25A21, PPP2R3C, WDR24, TAFA2, FRG1, KCNS1, DRC8, SRBD1, IGFL1, ASAP2, SLC35E3, TOR4A, KRT75, LYPD4, CNTLN, TTC36, CORO1B, CA6, CDKN2C, WFS1, DPYS, HTR3A, AGPAT2, THNSL2, SLC16A7, CLDN7, REL, CPOX, CYB561D2, PC, MYRIP, PJA1, NSL1, SMNDC1, HNF4A, ACSS2, ACOX2, PRUNE2, TM9SF3, FOS, MAL2, CMTM5, ADRM1, TROAP, CLDN10, CHST13, LGALS3BP, EPB41L1, CPT1A, TMBIM4, RNFT2, MCM7, UXS1, GALC, ASF1B, FASN, GALNT9, RBP4, SYT12, DFFA, CBR4, HKDC1, TLR5, MST1, H1-5, LGR4, ERN1, CEP97, LTK, MGST2, ZC3H12D, IMMP1L, DAPK3, KRT5, P2RX6, GEMIN8, ADD2, R3HCC1, PHYHD1, POLA1, LRRC7, SYTL4, ANXA9, GRIN3A, PPARG, PCCB, CEP63, NAP1L5, CROT, ZNF239, BSG, KLHDC1, RANBP17, GRHL1, ACSF2, ALKBH7, CEBPB, DSCAM, CAPS, FBN3, RTL1, NNAT, S100B, FZD1, ABCC9, ZSCAN23, IFRD2, PLA2R1, GTF2H4, ISCU, EXD2, SORD, OAT, BTN1A1, ZNF367, RUNX3, CELF6, STX10, SLC25A34, LARP4B, UNC79, ANKRD34A, ANAPC4, ATG7, MEOX1, WDR76, CCR9, RHCG, GFM1, KCNK15, ADAT1, RERG, TMC2, KLF10, THEM4, STN1, GCAT, WSB2, USP25, SPATS2, ARMC9, ADAP2, SUCNR1, KLHL27, ZNF471, LDAF1, PABPC4L, STIMATE, CLDN5, SUPV3L1, MPP7, DPYD, PADI3, GSTO2, SLC25A2, LIMS1, ALG2, KLF11, NID1, SMC4, RASD1, BHMT2, SPAM1, HPS3, NDC1, APOE, IDH1, UBE2T, BMP2, SLC25A15, SFXN5, ISL2, RP1, NUDT18, BLVRA, SERPINI1, SGK2, TERF2IP, COL9A2, TSLIG3B, ACSM1, FKTN, MYL7, HACD2, POLN, RNF186, SMC2, PTGER3, MPV17L, ZC3H6, EGR1, FAM124A, OR2V2, PHKB, NSUN3, GLYCTK, TENM4, PJVK, CIDEA, CCNF, PTPRR, PACRGL, B4GALNT3, OR52M1, PLEKHH3, CDC73, HEMK2, PPIL1, LIPE, COL2A1, TSR1, CCN4, CNTNAP2, PDP2, CRNKL1, TES, ATP6V1C2, PARK7, ACSS3, FST, PLIN1, AQP7, GLOD4, NUDT15, DNAH8, GPR39, TRPM3, MIER3, ATP5PF, NRG2, PDSS2, MBNL3, SF3B1, MCM3, ACACA, ANPEP, NIPSNAP2, MCAM, BRD3OS, AOC3, GINS4, LRRK1, KIF18A, BDH1, MDM2, KIF21A, SYN3, PIGK, SFRP5, HMGCL, HSDL1, SDSL, NLK, CPEB3, NPHP3, LCLAT1, TBCCD1, ARSK, ADIPOQ, TIA1, STX6, SULT1A1, RRP15, WDR89, SORCS3, HSDL2, MLANA, RTP1, EIF5B, TMEM140, DNAL1, EMP2, TMEM242, NIFK, CASP8AP2, FKBP1B, HOXB3, PRAP1, IL17RE, PARD6G, SAR1B, AQR, BHLHE40, FAM32A, SLC41A3, MTFMT, PRDM7, HTR1F, FARSA, ME1, HSPBAP1, HLCS, TMEM64, RHPN1, CYB5R4, GRAMD2A, MRPL1, CDKN1C, TDRD9, TENT5B, PHACTR3, APEX1, GGACT, SMOC2, CYB5A, TST, NCBP2, TENT4B, BCL6, FOXD3, SGIP1, BRI3, DLD, MAB21L2, SLC35A3, LRRC45, ABHD6, THSD4, PCK1, PAK6, ACLY, NEIL2, SSBP1, NIPSNAP1, SGK3, SLC38A3, KLHL23, TBX4, IFITM5, COQ2, CIDEC, ABLIM1, ABHD11, TBPL1, EPB41L4A, DKK1, PTGR2, HHIP, SMOC1, SNRNP48, FAH, SAMD12, SGO1, TKT, GPR61, HORMAD1, MBD4, FRZB, NOL4, BARX2, CCDC69, PGD, SCPEP1, YJU2, LPL, CLDN6, GPR37, FOXN2, GATA4, ACER3, GPM6B, ATXN7L2, NAALAD2, PCDH11X, EDN3, CPE, RNF135, SLC35G6, PTS, PUS10, SYCE2, ACAA2, KBTBD7, KBTBD12, SKA1, SH3GL2, KRT18, TBX10, RCCD1, TNFRSF11B, HCN1, CDC123, FASTKD1, ENPEP, NFE2L1, HCRTR2, MGST1, TGIF2, MME, ELOVL6, GTPBP8, HFE, MTARC2, CHPT1, MRTFA, RNLS, ELP4, TXNIP, ZBTB4, C1GALT1C1, GRHPR, ZCWPW2, CABCOCO1, SCCPDH, KCNJ6, DCXR, RBBP9, DUOX1, TMEM25, KIAA1217, ZNF627, SIRT4, LACTB2, NTSR2, GFRAL, LRRC49, RAB26, KLB, WDFY4, PARM1, CHL1, RORC, DCPS, APOA1, FAN1, MRAP, ABCA9, LVRN, CNTN1, GADD45G, ECRG4, HARBI1, ELOVL2, GNB4, LRRC4C, LDLRAD3, H4C9, TRARG1, PGCKA1, NPPC, ZBTB1, KCNH2, BPHL, CAMK1G, NELL2, GRID2IP, SLC5A12, TF, KCNK7, RPP40, GTF2IRD2, CLU, MTO1, GNAI1, FMO3, PPP1R1B, KCTD16, ABL1, NUP42, SNAP91, KHK, PLXNA4, PLAAT1, WDCP, ROBO2, BTNL9, CCNB1, L2HGDH, LLPH, ODAD2, RPAP2, CKAP5, ZNF445, CKB, PLEKHG6, GMNN, C11orf52, ASPH, MAP2K1, CLIP4, ZNF541, SNX7, ALKBH6, IL17B, WDR18, CASKIN2, AGPAT5, CLVS2, CYP2B6, CRBN, CDKN2B, CHRNA7, CA12, BTBD1, RFX3, ORMDL3, ACAT2, CSN2, GPSM2, THRSP, VKORC1L1, RFC2, SUPT4H1, AGTPBP1, FGF7, PHF20, USPL1, SCD, PPM1K, DCAF15, PKP1, ADIG, LNP1, G0S2, MLYCD, CCDC17, GNG13, KIF1A, RO60, FIGN, TLX3, CPT2, DNAH9, IDI1, FHIT, INSC, GLI2, CCNO, CSMD3, ACRV1, F3, DMRTB1, SMAD6, ANO9, TOB2, LSAMP, CLDN15, GDAP1L1, TFPI, SLC36A4, SF3B6, PCDH17, MTTP, FBXO2, DGAT2, GALM, SLC45A2, FIP1L1, CHP2, ACTL8, SOCS3, PRPF4, IRF3
